Gene lists read by software from the paper's tables and supplementary files (Rummagene). Names were converted to human gene symbols, whatever the organism studied; row order is not kept.

Genes (334): AASS, ABCE1, ABCF2, ABI1, ACADM, ACSS2, ACTR2, ADAM9, ADSS2, AFG3L2, AHCY, AIMP1, AKAP10, AKR1C1, AKR1C2, AKT1S1, ALDH1B1, ALDH4A1, ALDH6A1, ALDH7A1, AMPD2, ANKRD27, ANP32A, ANP32B, ANXA1, APRT, ARAP3, ARHGAP35, ARPC2, ATG3, ATP6V1B2, ATP6V1E1, ATP6V1F, ATP6V1G1, BABAM1, BCL9L, BID, BLOC1S3, BOLA1, BOLA2, BUB1B, BYSL, CAP1, CAVIN3, CCAR1, CCNB1, CCNB2, CCNT1, CDC25C, CDC42EP4, CDCA5, CDH1, CDH9, CDK4, CDK6, CDK8, CDK9, CENPE, CHCHD3, CHMP1A, CHMP4C, CHMP5, CIAPIN1, CLASP1, CLNS1A, CNBP, CNN2, COL17A1, COX5A, COX6B1, COX7C, CPEB4, CPSF2, CSNK1A1, CSTF3, CTCF, CTNNB1, CTSB, CWF19L2, DCAF13, DCTN1, DCTN2, DCTPP1, DHFR, DLD, DLGAP5, DNMT1, DOHH, DPY30, DSC3, DTYMK, DUT, DVL1, DYNC1H1, EHMT2, EIF1, EIF3D, EIF3E, ENAH, ERP29, EVPL, EXOSC3, EXOSC4, EXOSC6, EZR, FAHD1, FBN2, FHL3, FKBP8, FUBP1, GAPVD1, GCLC, GDI1, GEMIN5, GLI2, GLUD1, GM2A, GPSM2, GSK3B, H1-5, HARS1, HAUS6, HDDC3, HGH1, HINT1, HIP1R, HJURP, HNRNPH3, HSPA4L, HYOU1, HYPK, ID1, IDE, IDH1, IDH3B, IGBP1, IK, ILKAP, INSC, IPO5, IRF3, ITGA6, ITGAV, ITPK1, KCTD3, KDM3B, KIF20A, KIF2C, KLC3, KPNA2, KRT85, KRT86, LDLRAP1, LIG1, LRRC40, LSM3, LUC7L, MARK3, MAX, MCM5, MCM6, MCMBP, MEA1, MED22, METTL1, MIA3, MIB2, MICOS13, MKI67, MLKL, MLST8, MORF4L2, MRE11, MRFAP1, MRPL53, MRPS14, MRPS22, MRPS23, MRPS31, MRPS34, MTREX, MYO1C, NARS1, NCAPD2, NCAPH, NCOA3, NCOA5, NDUFA5, NDUFAF3, NDUFB10, NEDD4L, NELFE, NIT2, NUCB1, NUMA1, NUMB, NUP214, NVL, P4HA1, P4HB, PARD3, PBRM1, PCCA, PCNA, PDCD6IP, PDE4D, PDE7A, PDHB, PFDN1, PIP5K1A, PKN2, PKP4, PLEC, PLK1, PLOD1, PLRG1, PMPCA, POLE3, POLE4, POLR1G, POP1, PPP1R12C, PRKAR1A, PRKAR2A, PSMC3, PSMC6, PSMD11, PSMD4, PTBP3, PTPN1, PTTG1, RAB1A, RAB1B, RAB34, RAB7A, RALY, RAN, RANBP3, RANGAP1, RBM15, RBM17, RBM22, RBM4, RBM5, RCC1, RFC2, RFC4, RHOC, RHOG, RIOK1, RNASEH2C, RNF20, RNPS1, ROCK1, RPL10A, RPRD2, RPS29, RRS1, S100A11, SAA1, SACK1D, SDHA, SEC24A, SEH1L, SEMA4D, SEPTIN2, SEPTIN7, SF1, SF3B5, SH3D19, SHKBP1, SHMT2, SLC25A12, SMARCA2, SNRPC, SNRPE, SNUPN, SNW1, SNX2, SNX5, SNX9, SRA1, SRP9, SRPRB, SSBP1, STARD13, STBD1, STC2, STK10, STMN1, SUCLA2, SYNJ2, TACC3, TARS1, TBC1D5, TCF4, TFRC, TIMM13, TK1, TMOD3, TPD52L1, TPM2, TRIM5, TRIP10, TSG101, TTLL12, TUBG1, U2SURP, UBAP1, UBE2E3, UBE2M, UBE2T, UBQLN2, UPF2, UQCRC1, UQCRHL, USP33, USP39, VAMP8, VAT1, VIM, VPS28, VPS4A, WDR24, WDR33, WDR59, WTAP, YEATS4, YWHAB, ZFR, ZFYVE19, ZNRD2, ZPR1, ZRANB2
Column: 41467_2023_35881_MOESM12_ESM.xlsx-1_STRING-network_Meta_E1_338p-Unnamed_3
Caption: interphase and metaphase cells in two independent experiments have been summarised in Supplementary Dataset **1**  Supplementary Dataset 1

Genes (18): ANXA1, CCNB1, CLASP1, DCTN2, DYNC1H1, EIF3E, GPSM2, HAUS6, INSC, KPNA2, NUMA1, NUMB, PARD3, PLK1, RAN, S100A11, SAA1, TUBG1
Column: 41467_2023_35881_MOESM12_ESM.xlsx-1_GPSM2-network_Meta_Exp1_18p-Unnamed_3; 41467_2023_35881_MOESM13_ESM.xlsx-MS_Table_EXP1-EXP2-Unnamed_0
Caption: interphase and metaphase cells in two independent experiments have been summarised in Supplementary Dataset **1**  Supplementary Dataset 1

Genes (444): AAK1, ABI2, ABLIM1, ACD, ACSL1, ACTR1A, ACTR5, ADD1, AGPAT2, AHCTF1, AKAP13, AKR1A1, ALDH3A1, ALDH4A1, ALDH6A1, AMPD2, ANXA1, AP1M1, ARAF, ARCN1, ARFGAP2, ARFGAP3, ARHGAP45, ARL14EP, ARPC3, ATAD3A, ATP1B3, ATP5F1D, ATP5MG, ATP6V1H, BAD, BAG4, BDH1, BDH2, BIN1, BLOC1S4, BMS1, BOD1L1, BRD2, BRD4, BRK1, BSG, BUB1B, CACNA1B, CAPN1, CAPZA2, CARNS1, CASKIN2, CASP3, CASP6, CBFB, CBL, CCAR1, CCNT1, CDC20, CDCA3, CDH1, CEP78, CEP97, CHCHD3, CHCHD6, CHML, CHRAC1, CHTOP, CIAO2B, CIT, CKAP2, CLASP1, CLASP2, CLINT1, CLPB, CLPP, CLTA, CNDP2, CNKSR1, COA6, COMMD3, COPS3, COX4I1, CPD, CPSF3, CSTF2, CSTF3, CTNNB1, CTSZ, CUL4A, CUL4B, CWC15, CXXC5, CYP51A1, DCAF7, DCTN1, DCTN2, DCTN4, DCTN5, DDX28, DDX41, DDX47, DHFR, DHX16, DHX38, DIAPH1, DIDO1, DLAT, DLD, DNAH12, DNAJB11, DNM1L, DOCK1, DPF2, DSC3, DSN1, DYNC1H1, EARS2, EEF2K, EFL1, EGR1, EIF1AX, EIF2B3, EIF2S3, EIF3C, EIF4EBP1, EIF4G3, ELAC2, ELF1, ELOC, ENAH, EP400, EPB41, EPS15L1, ERCC1, ERCC2, EVPL, EXO1, EXOC4, EXOC8, EXOSC3, EZR, FADD, FAM114A2, FBXO2, FBXO30, FIP1L1, FMR1, FOSL2, FOXD4, FUBP1, FXR2, FXYD3, FYTTD1, GALNT2, GAPVD1, GBE1, GEMIN2, GEMIN6, GIT1, GLO1, GMNN, GMPPB, GMPR2, GNAI3, GOLGA5, GPS1, GPSM1, GPSM2, GSDMD, GSK3A, GSS, GSTM3, GTF2E2, GTF3C1, GTF3C5, GTSE1, GUK1, HADH, HDDC3, HECTD1, HEXB, HEXIM1, HIP1R, HJURP, HMGA1, HMGN2, HNRNPUL1, HNRNPUL2, HYPK, IGBP1, IMMT, INSC, INTS3, IPO7, IPO9, IRF2BP1, IRS1, ITPA, ITPKA, ITPKB, KANK1, KATNA1, KCMF1, KDSR, KIF11, KIF23, KIF3B, KIF4B, KLC2, KMT2D, KPNA2, KTN1, LAMTOR1, LBR, LIG1, LLGL1, LPCAT2, LRWD1, LSM3, LSM4, MAD2L1, MAGOHB, MAML1, MANF, MAP2K3, MAP2K4, MAPK3, MARK3, MAVS, MAX, MBOAT2, MCCC1, MELK, MEPCE, METTL1, MIA3, MKI67, MLST8, MRE11, MRGBP, MRPL2, MRPL24, MRPL27, MRPL28, MRPL30, MRPL33, MRPL38, MRPL40, MRPL52, MRPL53, MRPS14, MRPS18A, MRPS21, MRPS26, MRPS28, MRPS34, MRPS6, MTHFD1L, MTOR, MTX1, MYO18A, NAA50, NABP2, NAPG, NBN, NCAPD3, NCAPH, NCKAP1, NCKIPSD, NDC1, NDUFA12, NDUFAF2, NDUFB1, NDUFB10, NDUFB4, NDUFC2-KCTD14, NDUFV2, NECAP2, NEDD8-MDP1, NEIL3, NELFA, NFIB, NOP2, NRXN1, NSF, NUBP2, NUDT2, NUMA1, NUMB, NUP214, NUP88, NUP93, NUP98, NUSAP1, NXF1, OPTN, OTUB1, OTUD7B, OXSR1, PAF1, PARD6G, PAXX, PBK, PCCA, PCK2, PDHA1, PDHX, PDS5B, PEBP1, PFDN1, PGM1, PGM2, PGRMC1, PIN4, PIR, PLEC, PLK1, PMF1-BGLAP, PNN, POLD2, POLE3, POLE4, POLQ, POLR1C, POLR1D, POLR1G, POLR1H, PPA2, PPID, PPIF, PPIH, PPP1R2, PPP1R7, PPT1, PRP4K, PRPF3, PRPF40A, PRPS2, PSMD9, PTDSS1, PTDSS2, PTGES2, PTGES3L-AARSD1, PTPN11, PTPN6, PUS7, RAB1B, RABIF, RAN, RBBP6, RBM8A, RDH13, RDX, RELB, REPIN1, RHOT2, RIN1, RING1, RIPK1, RNF220, RNPS1, RPA2, RPS19BP1, RPS6KA4, RRP1, RRP12, RRS1, RSBN1L, S100A11, SAA1, SACK1D, SAV1, SCAMP2, SCRIB, SEC24B, SEH1L, SEPTIN11, SEPTIN2, SEPTIN6, SETD1A, SLBP, SLC15A4, SLC16A1, SMARCAL1, SMARCE1, SMC2, SMCHD1, SMG1, SNCA, SNRPA, SNX4, SNX5, SON, SP100, SPAG9, SPR, SRI, SRP9, SRPK1, SRSF8, SSR4, STIM1, STK10, STK26, STMN1, STRIP1, STXBP3, SUCLA2, SUN1, SURF6, TAB3, TAF2, TBC1D5, TBCC, TBCE, THOC7, TIMM17B, TIMM44, TMEM9, TMT1A, TNRC6B, TPT1, TRIP10, TRIP13, TRMT5, TTC21B, TTN, U2SURP, UBE2I, UBE2S, UBE2V2, UBQLN2, UBR4, UBXN7, UHRF2, UQCRB, VHL, VIM, WRNIP1, XPO7, XRCC1, YWHAB, ZC3H15, ZFYVE19, ZNRF2, ZW10, ZYX
Column: 41467_2023_35881_MOESM12_ESM.xlsx-2_STRING-network_Meta_E2_444p-Unnamed_3
Caption: interphase and metaphase cells in two independent experiments have been summarised in Supplementary Dataset **1**  Supplementary Dataset 1

Genes (24): ACTR1A, ANXA1, BRD4, CACNA1B, CAPZA2, CASP3, CASP6, CEP78, CLASP1, DCTN2, DYNC1H1, GNAI3, GPSM1, GPSM2, INSC, KPNA2, MAPK3, NUMA1, NUMB, PLK1, PTPN11, RAN, S100A11, SAA1
Column: 41467_2023_35881_MOESM12_ESM.xlsx-2_GPSM2-network_Meta_Exp2_24p-Unnamed_3
Caption: interphase and metaphase cells in two independent experiments have been summarised in Supplementary Dataset **1**  Supplementary Dataset 1

Paper: PMC9834401
